Paper: PMC12498099 (part 2 of 4)
Source: Rummagene, which extracts columns of genes from supplementary tables. Genes are given as human symbols even where the study used another organism, and not in the table's order.

Column: cd-24-0684_supplementary_table_1_suppst1.xlsx-Primary_rep3_AT_amber-names
Genes (88): AGRN AKAP9 ANGPTL4 ANKRD28 ANKRD36C APLP2 APP ARID1B ATP1A1 B3GAT2 BIRC6 CANX CD44 COL18A1 COL5A1 COL6A1 COL6A2 COL6A3 COL7A1 COX6A1 CTSA DDX5 DST ECE1 FLNA FN1 FOSB FZD8 GRN HLA-A HSP90B1 HSPA5 IFRD1 IGF2BP2 IGF2R ITGA10 ITGA3 ITGB1 JMJD1C JUND KLF6 LAMA5 LAMC1 LENG8 LGALS3BP LMNA LUC7L3 MCL1 MDM4 MMP14 MRC2 MYH9 MYO6 N4BP2L2 NIBAN2 NKTR NRP1 ODF2L P3H1 P4HB PAEP PDIA3 PLEC PLXNA1 PNISR PODXL PRKCSH PSAP RBM26 RBM39 RHBDF2 RICTOR SAT1 SBF2 SLC16A3 SLC20A1 SLC38A2 SLC3A2 SON SORBS2 TAF1D TFPI TMEM132A TPM2 UBC UPF2 VMP1 WDR6

Column: cd-24-0684_supplementary_table_1_suppst1.xlsx-Primary_rep3_AT_yellow-names
Genes (403): ABRACL ACADM ACAT1 ACAT2 ACOT7 ACP1 ACTB ADK AHCY ANAPC11 ANAPC13 ANP32E ANXA2 ANXA5 AP1M2 AP1S2 AP2S1 APOC1 ARF4 ARHGDIB ARL2 ARL6IP6 ARPC1A ARPC1B ARPC3 ARPC4 ARPC5 ASPH ATOX1 ATP5F1B ATP5F1E ATP5IF1 ATP5MC1 ATP5MC3 ATP5ME ATP5MF ATP5MG ATP5MJ ATP5MK ATP5PF ATP6V0E2 ATP6V1F ATRAID AXL BANF1 BCAP29 BCAP31 BCAT1 BIRC5 BMAL2 BOLA3 BTF3 BUD23 BZW1 C12orf75 C19orf33 C1QBP CACYBP CALM1 CALM3 CAP1 CAPG CAPZA1 CAPZA2 CAPZB CAVIN3 CCNB1IP1 CCT4 CCT5 CCT7 CCT8 CD163L1 CD59 CD68 CD9 CD99 CDC42 CENPH CENPK CENPN CENPW CENPX CEP15 CETN2 CETN3 CFL1 CHCHD10 CHCHD2 CKS1B CMPK1 COMMD4 COMMD6 COMMD8 COPS6 COPS9 COX17 COX20 COX4I1 COX5A COX6A1 COX6B1 COX6C COX7A2 COX7A2L COX7B COX7C COX8A COXFA4 CSRP1 CSTB CTNNAL1 CTSS CYB5B CYBA CYCS CYSTM1 DAP DBI DDAH1 DDT DGUOK DLD DNPH1 DSTN DYNLRB1 EDF1 EEF1B2 EEF1D EIF3I EIF4G2 EIF5A ELOB ELOC EMP3 ENSA ERH ETFA ETFRF1 FABP4 FABP5 FAU FERMT3 FIS1 FTL FXYD5 GCSH GGH GLO1 GMFG GNG11 GNG5 GSTP1 GTF2H5 GTF3C6 GUK1 GUSB H2AZ1 HDAC1 HIBADH HIGD1A HINT1 HMGA1 HMGB1 HMGN2 HMGN3 HNRNPA1 HNRNPA2B1 HPRT1 HSBP1 HSPB1 HSPE1 IFT25 IGFBP6 IL32 ITGAE ITGB1 KISS1 KRABD1 LAMTOR5 LAPTM5 LARP6 LCP1 LGALS1 LSM3 LSM4 LSM5 MAD2L1 MAP1LC3B MAP3K7CL MCFD2 MDH1 MDH2 MGST1 MICA MICOS10 MIF MMP1 MPDU1 MSN MT2A MTHFD2L MYL12B MZT1 MZT2A MZT2B NAA38 NACA NDUFA1 NDUFA2 NDUFA3 NDUFA5 NDUFA7 NDUFAF3 NDUFAF8 NDUFB1 NDUFB11 NDUFB2 NDUFB3 NDUFB4 NDUFB6 NDUFB8 NDUFC1 NDUFC2 NDUFS5 NEDD8 NENF NHP2 NIT2 NME1 NOP10 NPM1 NUCB2 NUDT15 NUTF2 OAZ1 OCIAD2 OST4 PAEP PAICS PARK7 PBK PCBD1 PCLAF PCNP PDAP1 PDCD5 PDIA6 PEA15 PFDN2 PFDN4 PFDN5 PFN1 PGRMC1 PHB1 PHLDA2 PHPT1 PKIB PKM PLAUR PLP2 PLS3 POLE4 POLR2F POLR2L POMP PPDPF PPIA PPIH PPT1 PRDX1 PRDX3 PRDX5 PRDX6 PRELID1 PRMT1 PROCR PRSS3 PRTFDC1 PSMA1 PSMA4 PSMA7 PSMB3 PSMB6 PSMD2 PTGES3 PTN PTRHD1 PTTG1 QSOX1 RAB13 RAN RANBP1 RBM3 RCN2 REEP5 RNASEH2C ROMO1 RPA3 RPIA RPLP0 RPLP1 RPLP2 RPSA RRM2 RTN3 S100A10 S100A11 S100A13 S100A16 S100A3 S100A6 SAE1 SBDS SCOC SDC1 SDCBP SDHC SEC61G SELENOF SELENOH SELENOW SEM1 SEPTIN7 SERF2 SERPINE1 SF3B6 SH3BGRL3 SKA2 SLC25A5 SLIRP SMIM30 SMS SNRPB2 SNRPC SNRPD2 SNRPE SNRPF SNRPG SPCS3 SSR3 STMN1 STMP1 SUB1 SVIP TAGLN TAGLN2 TAGLN3 TALDO1 TAX1BP3 TBCA TFDP1 TFPI2 THOC7 TIMCC TK1 TM7SF3 TMA7 TMEM106C TMEM123 TMEM126B TMEM14A TMEM14B TMEM14C TMEM160 TMEM230 TMEM256 TMEM258 TMSB10 TMSB4X TOMM34 TOMM5 TOMM7 TPM3 TPM4 TRAPPC1 TRMT112 TSLIG1 TXN TXNDC17 TYMS UBA52 UBE2A UBE2N UBE2V2 UBL5 UCHL3 UFD1 UQCR10 UQCR11 UQCRB UQCRH UQCRQ VAMP8 VBP1 VDAC1 VKORC1 VPS29 WDR83OS XTBD1 YBX1 YWHAE ZWILCH ZWINT

Column: cd-24-0684_supplementary_table_1_suppst1.xlsx-Primary_rep3_AT_blue-names
Genes (257): ABI2 ACAA2 ACTR3 ANP32B AP1S1 AP1S2 AP2S1 ARHGDIB ARL6IP5 ARL6IP6 ARPC1A ARPC2 ARPC5 ATP5F1A ATP5F1B ATP5MC3 AUP1 B2M BANF1 BCL2L12 BTG3 BUD31 CALM2 CAP1 CAV1 CAV2 CAVIN1 CCDC34 CCND1 CCT2 CD163L1 CD99 CDC123 CDK4 CENPX CFL1 CHCHD2 CIAO2A CISD1 CLIC1 CLU CMTM6 CNDP2 CNN3 COPS8 COPS9 COPZ1 COTL1 COX8A CRIP2 CTNNAL1 CTNNBIP1 CTSC CXCL2 CYB5R3 CYC1 DBI DCTPP1 DNAJA1 DNAJC9 DYNC2I2 DYNLL1 EEF1B2 EEF1E1 EIF1AX EIF4E EIF4G2 ELOB ELOC EMP1 ERH FKBP1A FLOT1 GDI2 GNB2 GSTP1 GTF2A2 H2AZ1 H2AZ2 H3-3B HEBP1 HIKESHI HINT1 HMGA1 HMGB1 HMGB3 HMGN1 HMGN3 HNRNPA1 HNRNPA3 HNRNPAB HNRNPD HPRT1 HSPA8 HSPB1 HSPE1 IER3IP1 IGFBP7 ITGAE JPT1 JUN KCTD5 KRT18 LAMTOR1 LDHB LRRC59 LSM5 MAP3K20 MAPRE1 MDH1 MDH2 MDK METTL5 METTL9 MLF2 MMADHC MOB4 MTCH1 MTCH2 MTDH MYC MYL12A MYL6 MYL9 MZT2B NAA10 NDUFA6 NDUFAB1 NDUFB2 NDUFB3 NDUFB9 NFKBIA NTAN1 NUCLEOLIN NUDT15 NUDT5 OAZ1 OLA1 ORAI2 ORMDL1 PARP1 PCBP2 PCMT1 PCNA PDAP1 PEG10 PFN1 PFN2 PGAM1 PHB1 PHLDA1 PMAIP1 POLD2 POLR2K POLR2L POLR3K PPA1 PPIA PPM1G PPP1CA PPP1CC PPP4C PRDX3 PRR13 PRTFDC1 PSMA7 PSMB2 PSMB7 PSMC3 PSME2 PSMG2 PTGES3 PTMA PTMS PYURF RAB31 RAB5C RAB5IF RAC1 RAD23B RAN RAP1B RBM17 RBX1 RFC2 RHEB RHOA RNASEH2C RNPS1 RPA3 RSL1D1 SCAF11 SDHD SELENOT SEPTIN11 SERBP1 SFT2D1 SH3BGRL3 SIVA1 SKA2 SLC25A3 SNRNP25 SNRPA1 SNRPB SNRPD3 SNRPF SNRPG SNU13 SNX3 SOD1 SPANXB1 SPANXC SPATS2L SPCS2 SPR SRI SRP9 SRSF9 SSRP1 STMN1 STRADB STRAP STUB1 SUMO1 SUMO3 SVIP TEX30 TGFB1I1 TIMCC TMBIM4 TMED2 TMEM106C TNFRSF12A TNNT1 TOMM40 TPD52L2 TPGS2 TPRKB TSC22D1 TSPO TUBA1A TUBG1 TUFM TXN TXNDC9 UBE2E3 UBE2I UBE2N VAMP8 VAPA VOPP1 YBX1 YWHAB YWHAQ YWHAZ ZC3H15 ZNF706

Column: cd-24-0684_supplementary_table_1_suppst1.xlsx-Primary_rep3_AT_purple-names
Genes (102): ADAR ANKRD12 ANKRD28 AOPEP ARID5B ATF3 ATRX B4GALT5 B4GAT1 BCAR3 BTG1 CCNL1 CHD4 CHMP1B CLU CMTM3 COL13A1 COL18A1 COL6A2 CTSA CXCL2 CXCL8 DDX17 DDX5 DENND2B DUSP1 DUSP6 DYNC2I1 EGR1 ENG ETV1 FAM89B FILIP1L FKBP7 FNBP1L FOSB FOXP1 GEM HSP90B1 HTRA1 ID3 IDS IER3 IFI16 IFNGR1 IGFBP4 IP6K2 IRF1 JUN KDM5A KLF10 LTA4H MAGED2 MARCKS MDK METTL15 MFAP2 MLPH MRC2 MX1 N4BP2L2 NARF NET1 NFE2L2 NFIC NFKBIZ NINJ1 NME3 NRP1 ODF2L OS9 PARP14 PLAU PLXND1 PMEPA1 PNISR PODXL RAB31 RGCC RSF1 SAT1 SCAND1 SERPINF1 SNRNP200 SOCS3 STAT3 TGFBR2 TGIF1 TGM2 TIMP3 TLE3 TNFAIP2 TNFRSF1A TSC22D1 TUBA1A VAT1 VGLL4 WSB1 ZCCHC24 ZFAND5 ZFP36 ZFP36L1

Column: cd-24-0684_supplementary_table_1_suppst1.xlsx-Primary_rep3_AT_orange-names
Genes (112): A4GALT ADAM8 ANAPC16 ANXA11 AP1S2 ARL6IP1 ARL6IP5 ARLN ARPC2 ATF3 ATP6V0E1 ATP6V1G1 B2M BIN1 BNIP3L C12orf57 CAV2 CCNI CD164 CD58 CITED2 CLDN4 CMTM3 CNN3 COPS8 COPZ1 CTNNB1 CTSB CTSL DAD1 DNAJB2 DUSP6 EIF1 EIF3E EIF3H EMP1 ENO1 ESD ETFB FAM3C FILIP1L FOS GAPDH GEM GSTK1 HEBP1 HSP90AA1 HSPA5 HSPE1 HSPH1 IER3IP1 IFI27 IGFBP7 ISCU JUNB KDELR1 KLF10 KRT7 LAPTM4A LDHA LY6E MLPH MPG MYC MYL12A NAP1L1 NDUFB10 NDUFB9 NINJ1 NOP53 PABPC1 PDLIM4 PLIN2 PMAIP1 PMP22 PRNP PTGES3 RACK1 RBX1 RCN1 RNPS1 RSL24D1 S100A4 SARAF SERPINH1 SKP1 SLC25A6 SLC3A2 SMDT1 SNX3 SOD1 SPAG16 SPSB3 SSB SUMO1 SVIL TGIF1 TMBIM4 TMBIM6 TMEM219 TMEM59 TPBG TPI1 TRAM1 TSC22D3 TTC3 UBB UBE2E3 UBE2L6 UBXN1 VAPA VGLL4

Column: cd-24-0684_supplementary_table_1_suppst1.xlsx-Primary_rep4_AT_purple-names
Genes (139): ADM ANKH ANKRD28 ANKRD36C ANXA1 ARL4C ARRDC3 ATF3 ATP6V1G1 B4GALT5 BBLN BHLHE41 BSG BST2 C12orf57 C19orf53 CANX CARD19 CD81 CEBPB CNTNAP3B COL13A1 COL18A1 COX5B COX6B1 COX6C CPE CST3 CTHRC1 DUSP4 DUSP6 EDF1 EEF1A1 EGR1 ELOB EMP3 EREG ETV1 FAM20C FAM53C FBXO32 FN1 FOS FOSB FOXP1 FTH1 FTL GAPDH GNAS GPX4 GUK1 H3-3A HAS2 HCFC1R1 HEBP2 HLA-A HLA-B HSPB1 HTRA1 ID3 IDS IER3 IER5L IFI16 IFI27 IFITM3 ISG15 ITGA1 ITGA10 ITGA3 ITGB4 ITM2B JUN JUNB JUND LAMA5 LAMC1 LGALS3 LY6E MARCKSL1 METTL26 MIF MLPH MMP14 MSMP MT1X N4BP2L2 NDRG1 NDUFA13 NDUFA3 NET1 NIBAN2 NICOL1 OST4 PGM2L1 PHLDA2 PHPT1 PJA2 PMEPA1 PNRC1 POLR2I PTGES PTMA PTPN12 RAB31 RABAC1 S100A10 S100A11 S100A6 SAT1 SEC61B SELENOM SEMA3C SERF2 SLC20A1 SOX4 SPRY1 SPRY4 SVIL SYNJ2 TFPI TIMP1 TMSB10 TNFRSF11B TNFRSF21 TPT1 TSC22D1 TSPAN9 TTC3 TUBA1A TXNIP UBC UBL5 VAMP2 VGLL4 YBX3 ZFAND5 ZFP36L1 ZNHIT1

Column: cd-24-0684_supplementary_table_1_suppst1.xlsx-Primary_rep4_AT_amber-names
Genes (136): ABL2 ACTN4 ADAMTS6 AGO2 AGRN AHNAK AKT1 ANKRD11 ANKRD28 ANKRD36C ARGLU1 ARID1B ATF3 ATF4 ATN1 CCDC14 CCDC80 CCN1 CCNL1 CEBPB CHD3 COL18A1 COL6A1 COL6A2 COL7A1 CUX1 CXCL3 DCBLD2 DST DUS1L DUSP6 ECE1 ENPP1 EREG ETS1 FAM133B FNBP4 FOSB FRMD4A FUS FZD8 GNAS H1-10 HAS2 HDAC7 HMGA2 HNRNPH1 IDS IER3 IER5L IGF2BP2 IGF2R IGFBP4 ITGA10 ITGA3 JMJD1C JUN JUND KLF6 KLHL42 LAMA5 LAMC1 LENG8 LMNA LTBP4 LUC7L3 MAGI1 MAP2K2 MAP4 MAP4K4 MCL1 MDM4 MMP14 MRC2 MYH9 MYO19 MYO9B N4BP2L2 NFKBIZ NIBAN2 NKTR NRP1 NUCKS1 NUMA1 ODF2L P3H3 PAEP PEG10 PHC2 PKN1 PLEC PLXNA1 PMEPA1 PNISR POGZ PPP1R14B PRH1 PTBP1 PTOV1 PYGB RBM26 RBM39 RBM6 RICTOR RND3 SAT1 SBF2 SCD SIPA1L3 SLC20A1 SLC25A37 SLC38A2 SLC4A7 SLC5A3 SON SORBS2 SOX9 SPRY1 SRSF11 STK11 STK4 SYMPK SYNJ2 TEAD1 TMEM158 TMEM67 TRIM28 TRIM56 TSC22D3 USP22 VCL VMP1 WDR6 ZMYM2 ZMYM3 ZMYND8

Column: cd-24-0684_supplementary_table_1_suppst1.xlsx-Primary_rep4_AT_yellow-names
Genes (472): ACAT1 ACP1 ACTB ACTG2 ACTR3 ADISSP ADK AHCY AK2 ANAPC11 ANAPC13 ANP32E ANXA2 AP1M2 AP1S2 AP2S1 AP3S1 APRT ARF4 ARHGDIB ARL1 ARL2 ARL6IP6 ARPC1B ARPC2 ARPC3 ARPC5 ATOX1 ATP5F1B ATP5F1E ATP5IF1 ATP5MC1 ATP5MC3 ATP5ME ATP5MF ATP5MG ATP5MJ ATP5MK ATP5PB ATP5PD ATP5PF ATP5PO ATP6V1F AXL B2M BANF1 BCAP31 BIRC5 BOLA3 BTF3 BUD23 BZW1 C11orf58 C12orf75 C19orf33 C1QBP CACYBP CALM1 CALM3 CALU CAMTA1 CAP1 CAPG CAPZA1 CAPZA2 CAV2 CCDC124 CCT4 CCT5 CCT7 CCT8 CD163L1 CD59 CD68 CD9 CD99 CDC42 CDKN3 CENPK CENPW CENPX CEP15 CETN3 CFL1 CFL2 CHCHD10 CHCHD2 CHMP3 CHMP5 CISD1 CKS1B CLIC1 CLTA CLTB CMPK1 CNIH1 CNIH4 CNN3 COMMD6 COMMD8 COPS8 COPS9 COX17 COX4I1 COX5A COX6A1 COX6B1 COX6C COX7A2 COX7A2L COX7B COX7C COX8A COXFA4 CSDE1 CSTB CTNNAL1 CTTN CYBA CYC1 CYCS DAD1 DAP DBI DCXR DDAH1 DDT DENR DGUOK DNPH1 DRAP1 DSTN DTYMK DYNLT3 EBNA1BP2 EEF1B2 EIF2S1 EIF2S2 EIF3E EIF3H EIF3I EIF3K EIF3M EIF4EBP1 EIF4G2 EIF5A ELOB ELOC ENSA ERH ESAM ETFA FAAP20 FABP4 FABP5 FAU FKBP1A FTL FXYD5 GCSH GDI2 GGH GHITM GLO1 GLRX3 GNG5 GOLT1B GSTO1 GSTP1 GTF2H5 GTF3C6 H2AZ1 HACD1 HAT1 HIGD1A HINT1 HMGA1 HMGB1 HMGN1 HMGN2 HNRNPA1 HPRT1 HSBP1 HSD17B12 HSP90AA1 HSP90AB1 HSPB1 HSPD1 HSPE1 IER3IP1 IFT25 IGFBP6 IL32 ITGAE ITGB1 ITGB1BP1 KDELR2 KISS1 LAMTOR2 LAMTOR5 LARP6 LDHB LGALS1 LSM3 LSM4 LSM5 LSM7 LYPLA1 MAD2L1 MAGOH MAP1LC3B MAP3K7CL MAPRE1 MDH2 MGST1 MGST3 MICOS10 MICOS13 MIF MOCS2 MPP4 MT2A MTCH2 MTLN MYCBP MYEOV MYL12A MYL12B MYL9 MZT1 MZT2A MZT2B NAA38 NACA NDUFA1 NDUFA11 NDUFA13 NDUFA3 NDUFA5 NDUFA6 NDUFAB1 NDUFAF2 NDUFAF8 NDUFB1 NDUFB11 NDUFB2 NDUFB3 NDUFB6 NDUFB7 NDUFB8 NDUFB9 NDUFC1 NDUFC2 NDUFS5 NDUFS6 NDUFS8 NEDD8 NHP2 NICOL1 NIT2 NME1 NOP10 NPM1 NPM3 NUTF2 OAZ1 OCIAD2 OST4 PABPC1 PAICS PARK7 PCBD1 PCLAF PCNP PDAP1 PDCD5 PDIA6 PEA15 PERP PFDN2 PFDN4 PFDN5 PFN1 PGAM1 PGK1 PGRMC1 PHB1 PKM PLP2 PLS3 POLE4 POLR2E POLR2F POLR2K POLR2L POMP PPA1 PPDPF PPIA PRDX1 PRDX3 PRDX4 PRDX5 PRDX6 PRELID1 PRELID3B PRKAR1A PRMT1 PRNP PROCR PRSS3 PSMA1 PSMA2 PSMA3 PSMA4 PSMA7 PSMB1 PSMB2 PSMB3 PSMB6 PSMB7 PSMD2 PSMD8 PTGES3 PTP4A1 PTTG1 PYURF RAN RANBP1 RAP1B RBM3 RBX1 RCN2 REEP5 RHEB RHOA RNF11 RNF181 ROMO1 RPA3 RPIA RPLP0 RPLP1 RPLP2 RPSA RSL24D1 RTN4 S100A10 S100A11 S100A13 S100A3 S100A6 SAR1A SBDS SCOC SCP2 SDC4 SDCBP SDHB SDHD SEC61G SELENOF SELENOT SELENOW SEM1 SEPTIN7 SERF2 SERPINE1 SET SF3B6 SFT2D1 SH3BGRL3 SKA2 SKP1 SLC25A3 SLC25A5 SLIRP SMIM30 SMS SNRNP25 SNRPB SNRPB2 SNRPC SNRPD1 SNRPD2 SNRPD3 SNRPE SNRPF SNRPG SNU13 SOD1 SPANXB1 SPCS1 SPCS2 SPCS3 SPTSSA SRGN SRP14 SRP9 SSBP1 SSR3 STMN1 STMP1 STOML2 STRAP SUB1 SUMO1 SUMO3 SVIP SYPL1 TALDO1 TATDN1 TBCA TCEA1 TIMCC TIMM13 TIMM17A TK1 TMA7 TMED2 TMEM123 TMEM126B TMEM147 TMEM14B TMEM14C TMEM167A TMEM230 TMEM256 TMEM258 TMEM59 TMSB10 TMSB4X TMX1 TOMM34 TOMM5 TOMM7 TPI1 TPM3 TPM4 TRAPPC1 TRAPPC2L TSPO TUBA1B TUBB6 TUFM TXN TXNDC17 TYMS UBA52 UBE2D3 UBE2L3 UBE2N UBE2V2 UBL5 UCHL3 UQCR10 UQCR11 UQCRB UQCRH UQCRQ VAMP8 VBP1 VDAC1 VDAC2 VPS26A VPS29 WDR83OS YBX1 YWHAE YWHAQ ZFAND1 ZWINT

Column: cd-24-0684_supplementary_table_1_suppst1.xlsx-Primary_rep4_AT_orange-names
Genes (454): A4GALT ACSL3 ACTG1 ADM ADORA2B AK1 AK4 AKR1C3 ALKBH5 ANAPC11 ANAPC16 ANGPTL4 ANTXR1 ANXA1 ANXA11 ANXA5 ANXA6 AP2M1 AP3S1 APLP2 ARF3 ARL6IP4 ARL6IP5 ARLN ARPC2 ASPH ATP1B3 ATP5F1A ATP5F1B ATP5F1C ATP5MC2 ATP5PB ATP6AP2 ATP6V0B ATP6V0E1 ATP6V1G1 AUP1 B2M B4GALT5 BAD BAMBI BBX BCAP31 BCAR3 BEX3 BID BLVRA BNIP3 BNIP3L BRK1 BSG BTG1 C11orf58 C1D C5orf15 CAMLG CAPZB CARD19 CARS1 CCDC167 CCDC69 CCNDBP1 CCNI CCNL1 CCPG1 CD151 CD55 CD63 CD99 CDC42EP1 CDH11 CFH CFP CHMP4B CHST15 CIAO2B CKB CKLF CLIC4 CLTA CMTM3 CMTM7 CNBP CNN3 CNPY2 COMMD6 COMMD7 COPG1 COPZ1 COTL1 COX14 COX4I1 COX5B COX7C CPD CPE CRIP2 CSDE1 CSGALNACT2 CST1 CST2 CST3 CST4 CTDSP2 CTNNA1 CTNNB1 CTSA CTSB CTSD CTSL CXCL1 CXCL2 CXCL8 CXXC5 CYB5R3 CYBRD1 DAD1 DAZAP2 DCBLD1 DCTN2 DCTN3 DDIT4 DDX5 DGUOK DNAJA1 DNAJB9 DNAJC15 DNAJC3 DUSP1 DUSP4 DYNLL1 EAPP ECH1 EEF1A1 EEF1D EEF2 EFEMP2 EGR1 EIF1 EIF1B EIF2A EIF3D EIF3F EIF3L EIF4A1 EIF4A2 EMC3 EMC7 ENG ENO1 EPHX1 ERGIC1 ERGIC3 ERRFI1 ESD ETFB ETV1 ETV4 FAM162A FAM3C FBXW5 FCGRT FHL1 FKBP1A FKBP8 FLOT1 FN1 FNDC3B FOS FOXP1 FTH1 FTL G6PD GABARAPL2 GBP2 GGT5 GHITM GLRX GOLM1 GPRC5C GPX4 GRN GSN GSTM3 GTF3A H3-3B HDAC2 HERPUD1 HEXA HEXB HIGD2A HM13 HNMT HNRNPA0 HPCAL1 HPS3 HSP90B1 HSPA5 HSPA8 ID3 IFI27 IFITM2 IFITM3 IFNGR1 IGF2BP2 IGFBP4 IGFBP7 ILK ITGA1 ITGB4 ITM2B ITM2C JAK1 JUNB JUP KLF4 KLHDC2 KLRC2 KRT18 KRT7 KRT8 KYNU LAMB2 LAMTOR5 LAPTM4A LDHA LGALS3 LGALS3BP LMAN2 LRPAP1 LRRFIP1 LTA4H LY6E MAGED2 MAP1LC3A MARCKSL1 MDH1 MDK MFAP2 MFGE8 MFSD1 MMADHC MORF4L1 MPG MPST MSMP MT1E MT1X MT2A MTCH1 MYDGF MYG1 MYL6 NAA10 NACA NAMPT NARF NDFIP2 NDRG1 NDUFB11 NDUFB5 NDUFB9 NDUFS4 NDUFV2 NET1 NFKBIA NHERF1 NINJ1 NNMT NPC2 NR2F1 NR4A2 OAZ1 OPTN ORMDL1 OS9 OSTC P4HA1 P4HB PAIP1 PAIP2 PCBP2 PDHB PDLIM1 PERP PFDN5 PFKP PFN2 PGK1 PGM1 PHLDA2 PIGT PKIG PKM PLAAT3 PLAT PLOD2 PLSCR1 PLXND1 PMP22 PNISR PNPLA2 PNRC1 PODXL POLR2H PPIB PPP1CA PRDX2 PRDX4 PRDX5 PRKAR1A PRKRA PRR13 PRXL2A PSAP PSMB5 PTGES RAB1A RAB31 RAB5C RAB7A RACK1 RAP1B RB1CC1 RBPJ REXO2 RGCC RHOB RHOBTB3 RNF13 RNF145 RNF5 RNF7 RNH1 RPAIN RPLP2 RPN2 RTF2 RTRAF S100A4 SARAF SCP2 SDC2 SDCBP SEC61B SEC61G SEC62 SEC63 SELENOH SELENOM SELENOS SERINC1 SERINC3 SERP1 SERPINB6 SERPINE2 SERPINF1 SFT2D1 SHISA2 SHMT2 SKP1 SLC16A3 SLC25A37 SLC25A6 SLC2A1 SLC43A2 SLC75A1 SLC9D1 SMOX SNAPC1 SNF8 SNX2 SNX3 SOCS3 SOX4 SPAG16 SPAG4 SPANXB1 SPARC SPATS2 SPCS2 SQSTM1 SRP14 SRSF5 SRSF9 SSR1 SSR4 ST13 STK17A SUMO2 SUPT4H1 SUSD2 SVIL SYNGR2 TAGLN2 TANK TAX1BP1 TAX1BP3 TFAP2C TFDP2 TFF3 TGFB1 TGFBI TGFBR2 TGM2 TIMP1 TIMP2 TKT TM2D1 TM4SF1 TM9SF2 TMBIM4 TMBIM6 TMED10 TMED3 TMED9 TMEM179B TMEM258 TMEM59 TMEM9B TMSB4X TNFRSF21 TNIP1 TPD52 TPI1 TPP1 TRADD TRAM1 TRIB2 TSC22D1 TSC22D3 TSG101 TSPO TUBA1A UBB UBE2D2 UBE2E1 UBE2E2 UBE2E3 UBXN1 UGCG UGP2 UPP1 UQCRC1 VAMP2 VAPA VAT1 WDR54 WDR83OS WSB1 XBP1 YIF1A YIPF3 ZFAND5

Column: cd-24-0684_supplementary_table_1_suppst1.xlsx-Primary_rep4_AT_blue-names
Genes (498): ACAT2 ACOT9 ACTB ACTG2 ACTL6A ACTN1 ACTR3 ADISSP ADRM1 AKAP12 ANLN ANP32B ANP32E ANXA2 AP1S2 AP2S1 ARF6 ARHGAP29 ARHGDIA ARHGDIB ARL6IP1 ARL6IP6 ARPC1A ARPC1B ARPC2 ARPC5 ARPC5L ASPM ATAD2 ATP1B3 ATP5F1A ATP5F1B ATP5MC3 ATP5PB ATP6V0B AURKA AURKAIP1 AURKB AXL BCAP29 BCL2L12 BIRC5 BOLA3 BOP1 BRIX1 BRK1 BTF3 BTG3 BUB3 C12orf75 C1QBP CACYBP CALM1 CALM2 CALM3 CAP1 CAPG CAPZA1 CAV1 CCDC34 CCN1 CCN2 CCNA2 CCNB1 CCNB2 CCND1 CCT2 CCT3 CCT4 CCT5 CCT6A CCT7 CCT8 CD9 CDC123 CDC20 CDCA3 CDCA4 CDK1 CDK4 CDKN3 CENPA CENPF CENPK CENPN CENPU CENPW CENPX CEP55 CFL1 CHCHD2 CHCHD3 CISD1 CISD2 CKAP2 CKLF CKS1B CKS2 CLIC1 CLSPN CLTA CLTB CMAS CMC2 CNBP CNIH4 CNN3 COPS3 COPS6 COX5A COX7A2 COX8A CSE1L CTNNAL1 CYC1 CYCS CYRIB DAP DBI DCAF13 DCK DDX21 DDX39A DEK DEPDC1 DIAPH3 DKC1 DNAJA1 DNAJC9 DNMT1 DNTTIP1 DPM1 DTYMK DUT DYNC2I2 EBNA1BP2 ECI2 EEF1B2 EEF1E1 EI24 EIF1AX EIF2S1 EIF2S2 EIF3I EIF3M EIF4A1 EIF4A3 EIF4E EIF4EBP1 EIF4G2 EIF5 EIF5A ELOC EMC6 EMP2 ERH ESAM EXOSC8 FABP4 FABP5 FBL FDPS FEN1 FOSL1 FOXM1 FUCA2 G3BP1 GDI2 GGH GHITM GLO1 GLRX3 GMNN GPN3 GSPT1 GSTO1 GTF2A2 GTF3C6 GTPBP4 GTSE1 H2AZ1 H2AZ2 H3-3B H4C3 HAT1 HDAC2 HELLS HEXB HIGD1A HINT1 HJURP HMGA1 HMGB1 HMGB2 HMGB3 HMGN1 HMGN2 HNRNPA0 HNRNPA1 HNRNPA2B1 HNRNPAB HNRNPD HNRNPF HNRNPM HNRNPR HSP90AA1 HSP90AB1 HSPA8 HSPA9 HSPD1 HSPE1 IFRD2 IFT25 IKBIP ILF2 ILK IMPDH2 ITGAE ITGB1BP1 JPT1 KIF20B KIF22 KIF2C KIF5B KPNA2 KPNB1 LDHB LMNB1 LRRC59 LSM2 LSM3 LSM4 LSM5 LSM6 LTAP1 LYAR LYPLA1 MACROH2A1 MAD2L1 MANF MAPRE1 MCM3 MCM7 MDH1 MDH2 MED30 MELK MGST1 MICOS10 MKI67 MLF2 MMADHC MTCH1 MTCH2 MYL6 MZT1 MZT2B NAA20 NANS NASP NDUFA9 NDUFAB1 NHP2 NME1 NOL7 NOP10 NOP16 NOP56 NPM1 NUCKS1 NUCLEOLIN NUDC NUDCD2 NUDT5 NUF2 NUSAP1 NUTF2 NXT1 OLA1 PA2G4 PABPC1 PAICS PARK7 PARP1 PBK PCLAF PCMT1 PCNA PDAP1 PDCD5 PDHA1 PDIA6 PFN1 PGAM1 PHB1 PHB2 PHF19 PIN1 PLAUR PLK1 PLP2 POLD2 POLE4 POLR2E POLR2K POLR3K POMP POP7 PPA1 PPM1G PPP1CA PPP1CC PPP2CA PRC1 PRDX3 PRDX4 PRELID1 PRELID3B PRR13 PRSS3 PSMA1 PSMA2 PSMA3 PSMA4 PSMA5 PSMA7 PSMB1 PSMB2 PSMB5 PSMB6 PSMB7 PSMC1 PSMC2 PSMC3 PSMC5 PSMD1 PSMD11 PSMD12 PSMD14 PSMD2 PSMD6 PSMD7 PSMD8 PSME3 PSMG1 PTGES3 PTMA PTTG1 PUF60 PYURF RAB32 RAB5C RAB5IF RAD21 RAD23A RALY RAN RANBP1 RAP1B RBBP7 RBM3 RBM8A RBMX RER1 RGS10 RHEB RHOA RNASEH2B RNPS1 RPA1 RPA3 RPLP0 RPN2 RRM1 RRM2 RRP7A RSL1D1 RUVBL2 S100A16 SAE1 SELENOT SEPTIN11 SEPTIN7 SERBP1 SERPINE1 SET SFN SFT2D1 SIVA1 SKA2 SLBP SLC25A11 SLC25A3 SLC25A5 SLC25A6 SLIRP SMC2 SMC3 SMC4 SMIM15 SMS SNF8 SNRNP25 SNRNP40 SNRPA1 SNRPB SNRPD1 SNRPE SNRPF SNRPG SNX3 SPC25 SPCS1 SPHK1 SPTSSA SRA1 SRI SRP9 SRPK1 SRSF3 SRSF7 SRSF9 SSR3 SSRP1 STIP1 STMN1 STOML2 STRAP STUB1 SUB1 SUCLG1 SUMO1 SUMO2 SUMO3 SUPT16H SVIP SYPL1 TALDO1 TCP1 TEX30 TIMCC TIMM13 TIMM17A TK1 TM4SF1 TMED2 TMEM106C TMEM14B TMPO TMX1 TNFRSF12A TOMM34 TOMM40 TOP2A TPI1 TPM3 TPRKB TPST1 TPX2 TUBA1B TUBA1C TUBB TUBB4B TUBB6 TUBG1 TUFM TXN TXNDC9 TYMS UAP1 UBB UBE2C UBE2D2 UBE2I UBE2N UBE2S UBE2T UBE2V2 UCHL3 UHRF1 UQCRFS1 UQCRH USP1 VAMP8 VDAC1 VDAC2 VDAC3 VPS29 VRK1 WDR1 XRCC5 XRCC6 YBX1 YWHAB YWHAH YWHAQ ZNF706 ZWINT

Column: cd-24-0684_supplementary_table_2_suppst2.xlsx-Primary_AT_amber-names
Genes (474): ABL2 ACADM ACADVL ACAT1 ACAT2 ACOT7 ACP1 ACTL6A ACTN4 ACTR3 ADAMTS6 ADK AGRN AHCY AK2 ANGPTL4 ANKRD28 ANKRD36C ANP32E ANXA2 AP1M2 AP1S2 AP2S1 APLP2 APRT ARHGDIB ARID1B ARL6IP6 ARPC1B ARPC2 ARPC3 ARPC4 ARPC5 ATOX1 ATP5F1B ATP5MC2 ATP5MC3 ATP5MF ATP5MK ATP5PB ATP5PF ATP6AP2 AXL B2M BCAP29 BCAP31 BIRC5 BMAL2 BOLA3 C11orf58 C1QBP CACYBP CALM1 CALM3 CAP1 CAPG CAPZA2 CCDC14 CCDC80 CCN1 CCN2 CCNC CCNL1 CCT4 CCT7 CCT8 CD163L1 CD320 CD59 CD68 CD99 CDK5RAP3 CENPK CENPN CENPV CENPW CENPX CEP15 CHCHD2 CISD1 CKS1B CMPK1 CNIH4 COL18A1 COL6A1 COL6A2 COL7A1 COMMD4 COMMD6 COMMD8 COPE COPS8 COPS9 COTL1 COX5A COX5B COX6A1 COX7A2L COXFA4 CSDE1 CSTB CTNNAL1 CTTN CXCL3 CYB5R3 CYBA CYCS DAD1 DAP DBI DCBLD2 DCXR DDAH1 DDOST DDX5 DGUOK DLD DNAJC8 DNPH1 DRAP1 DST DYNC1H1 EEF1B2 EEF1D EGFL7 EIF3E EIF3K EIF4G2 EIF5B ENPP1 ENSA ERH ESM1 ETFA FABP5 FASN FAU FLNA FLNB FN1 FOSB FRMD4A FUS FZD8 GCSH GDI2 GGH GHITM GLO1 GLUD1 GMFG GNG5 GRN GTF3C6 GUK1 H2AZ1 HAT1 HELLS HES1 HEXB HIBADH HIGD1A HINT1 HLA-A HMGA1 HMGB1 HMGCS1 HMGN1 HMGN2 HNRNPA1 HNRNPA2B1 HNRNPC HNRNPH1 HPRT1 HSD17B12 HSP90AB1 HSP90B1 HSPA5 HSPB1 HSPD1 IFITM2 IFITM3 IFT25 IGF2BP2 IGF2R IL32 ITGA10 ITGA3 ITGAE ITGB1 ITGB3BP JUN JUND KDELR2 KIF20B KLF6 LAGE3 LAMA5 LAMC1 LAMP2 LAPTM4A LAPTM5 LARP6 LDLR LENG8 LGALS3BP LMNA LPIN1 LSM3 LSM4 LSM5 LSM7 LUC7L3 LYPLA1 MACF1 MAD2L1 MAGI1 MAGOH MAP1LC3B MAP3K7CL MAP4 MAP4K4 MCFD2 MCL1 MDH1 MDH2 MDK MDM4 MGST3 MMP1 MMP14 MOCS2 MRC2 MSN MTLN MYCBP MYL6 MZT1 MZT2A MZT2B N4BP2L2 NACA NAE1 NAT9 NDFIP2 NDUFA13 NDUFA2 NDUFA6 NDUFA7 NDUFAB1 NDUFAF3 NDUFAF8 NDUFB2 NDUFC2 NDUFS6 NHP2 NIBAN2 NICOL1 NIT2 NKTR NME1 NOP10 NPM1 NRP1 NUP107 OCIAD2 ODF2L OGT ORC3 OSTC OSTM1 PAEP PAICS PAIP2 PARK7 PBK PCBD1 PCLAF PCNP PDAP1 PDCD5 PDIA3 PDIA6 PEA15 PEBP1 PET100 PFDN4 PFDN5 PFN2 PGAM1 PHB1 PHLDA2 PHPT1 PIEZO1 PIGK PKM PLAUR PLEC PLP2 PLXNA1 PNISR PODXL POLE4 POLR2F POLR2G POLR2L PPA1 PPDPF PPIA PPIB PPIH PPT1 PRDX1 PRDX2 PRDX3 PRDX4 PRDX5 PRDX6 PRELID1 PRKCSH PRMT1 PRNP PROCR PRSS3 PRTFDC1 PSAP PSMA1 PSMA2 PSMA3 PSMA4 PSMA7 PSMB1 PSMB2 PSMB6 PSMD2 PSMD8 PTGES3 PTN PTTG1 QSOX1 RAN RANBP17 RBM26 RBM39 RBM8A RCN2 RHOT2 RICTOR ROMO1 RPA3 RPIA RPLP0 RPLP1 RPLP2 RPN2 RPSA RRM2 RSL24D1 RTN3 S100A10 S100A11 S100A6 SAE1 SAR1A SAT1 SBDS SCD SCP2 SDHB SDHC SDHD SEC22B SEC61G SELENOF SELENOT SEM1 SERPINE1 SF3B1 SFT2D1 SH3BGRL SKA2 SLC16A3 SLC20A1 SLC25A3 SLC25A37 SLC25A5 SLC38A2 SLC4A7 SLC5A3 SLIRP SMIM30 SNRNP25 SNRPC SNRPD3 SNRPF SNRPG SOD1 SON SORBS2 SPCS1 SPCS3 SPG7 SRGN SRP14 SRSF11 SRSF2 SSR3 STMN1 STMP1 STOML2 STX16 SUGP2 SUMO1 SUMO3 SVIP SYMPK TAGLN2 TAGLN3 TALDO1 TATDN1 TAX1BP3 TBCB TCEA1 TFPI TFPI2 THOC7 TK1 TMBIM6 TMED2 TMEM106C TMEM132A TMEM147 TMEM14A TMEM14B TMEM167A TMEM38B TMSB10 TMSB4X TMX1 TOMM22 TOMM34 TPD52 TPM3 TPM4 TRAP1 TRAPPC1 TRIO TSLIG1 TUBA1B TUFM TXN TYMS UBA52 UBC UBE2N UBE2V2 UBL5 UCHL3 UPF2 UQCRH UQCRQ VAMP8 VBP1 VMP1 VPS29 WDR6 WDR83OS XRCC6 XTBD1 YBX1 ZFAND1 ZMYM2 ZWILCH ZWINT

Column: cd-24-0684_supplementary_table_2_suppst2.xlsx-Primary_AT_purple-names
Genes (472): ACTG1 ACTR10 ADM AIP AK1 AKR1B1 ANAPC16 ANKH ANKRD28 ANTXR1 ANXA11 AOPEP AP3S1 APLP2 APP ARID4B ARID5B ARL4C ARL6IP4 ARL6IP5 ARLN ARRDC3 ATF3 ATP1A1 ATP2B1 ATP5PO ATP6AP1 ATP6AP2 ATP6V0B ATP6V0E1 ATP6V1G1 ATRAID B2M B4GALT5 B4GAT1 BBLN BBX BCAM BEX3 BMERB1 BMP4 BNIP3L BRK1 BSG BST2 BTG1 C12orf57 C1R C1orf122 C5orf15 CALU CARD19 CAT CAV1 CCN5 CCNI CCNL1 CCPG1 CD14 CD58 CD63 CD74 CDC42BPA CDC42EP1 CDH11 CEBPB CEBPD CFH CHMP1B CHST15 CIAO2B CIRBP CKB CKLF CMIP CMTM8 CNN3 COL18A1 COL6A1 COL6A2 COMMD6 COMT COPE COX5B CPD CPE CPQ CRELD1 CRIP2 CSDE1 CST2 CST3 CTHRC1 CTNNB1 CTSA CTSB CTSD CTSF CXCL1 CXCL2 CXCL8 CYB561 CYBA CYBRD1 CYP27A1 DAD1 DCBLD1 DDAH2 DDIT4 DDX5 DECR1 DENND2B DNAJA1 DNAJB9 DNAJC15 DNAJC3 DPP7 DSTN DUSP1 DUSP4 DUSP6 DYNC2I1 DYNLL1 ECH1 ECHS1 EDIL3 EEF1D EFEMP2 EGR1 EID1 EIF1 EIF3L EIF4A2 EMC3 ENG EPHX1 EPSTI1 ERGIC3 ERRFI1 ESD ETFB ETV1 ETV4 FAM114A1 FAM20C FAM3C FAM53C FBXO32 FCGRT FKBP1A FKBP7 FKBP8 FN1 FOS FOSB FOXP1 FTH1 FTL G6PD GAA GABARAP GABARAPL2 GAS2L1 GBP2 GEM GGT5 GMDS GPX4 GRINA GRN GSN GSTK1 GUK1 H3-3A H3-3B HACD3 HBP1 HERPUD1 HES1 HEXA HIF1A HIGD2A HLA-A HLA-B HLA-C HLA-E HM13 HNMT HNRNPA0 HPCAL1 HSP90B1 HSPA8 HTRA1 ICAM1 ID3 IER2 IER3 IFI16 IFI27 IFI6 IFITM2 IFITM3 IFNGR1 IGFBP4 IGFBP7 INTS6 IRF1 IRF7 ISCU ISG15 ITFG1 ITGA1 ITGA10 ITGB4 ITM2B ITM2C JKAMP JTB JUN JUNB KCNN4 KDELR1 KLF10 KLF4 KLRC2 KYNU LAMB2 LAPTM4A LDHA LEPROT LGALS3 LGALS3BP LMAN2 LOX LRPAP1 LTA4H LUM LY6E MAF1 MAGED1 MAGED2 MAP1LC3A MARCKS MARCKSL1 MDK MED4 MFAP2 MFGE8 MKRN1 MLLT11 MLPH MMP9 MORF4L1 MPG MSMP MX1 MYDGF MYL6 MYL9 N4BP2L2 NAMPT NARF NBDY NDRG1 NDUFA11 NDUFA13 NDUFB2 NDUFB7 NET1 NFE2L2 NFKBIA NFKBIZ NICOL1 NINJ1 NME3 NNMT NPC2 NR2F1 NREP NRP1 NUCB1 OAZ2 ODF2L OPTN ORAI2 OS9 OSTC P4HA1 P4HB P4HTM PAIP1 PCMTD1 PDCD6 PDHB PDIA4 PDLIM4 PGK1 PGLS PGM1 PGM2L1 PHF20L1 PHLDA1 PHLDA2 PHPT1 PIGT PKIG PLAU PLD3 PMAIP1 PMEPA1 PMP22 PNRC1 PON2 PPIB PPP1R15A PRDX2 PRDX5 PRKAR1A PRXL2A PSAP PSMB5 PSMB9 PSME1 PTGES PTPRE RAB11B RAB18 RAB27B RAB31 RAB5C RABAC1 RAMP1 RBPJ RCN1 REEP3 RGCC RHBDD2 RHOB RHOBTB3 RNF11 RNF181 RNF5 RO60 RPAIN RPN2 RRAD RSF1 RTRAF S100A13 SARAF SAT1 SCAND1 SCG2 SCP2 SDC2 SELENOM SEMA3C SERF2 SERINC3 SERPINB6 SERPINE2 SERPINF1 SERTAD1 SERTAD3 SH3BGRL SH3BP2 SHISA2 SKP1 SLC16A3 SLC25A37 SLC25A6 SLC2A3 SLC6A6 SLITRK6 SOCS3 SOD3 SOX4 SPCS2 SPG21 SPINT2 SPRY1 SQSTM1 SRP14 SSBP2 SSPN SSR2 SSR4 ST13 ST3GAL5 STK17A STRA6 SUMO2 SUPT4H1 SVIL SYNGR1 TANK TAPBP TAX1BP1 TCEA2 TCEAL9 TCF25 TCN2 TFAP2C TGFBI TGFBR2 TGIF1 TGM2 TIMP1 TIMP2 TIMP3 TIPARP TLE3 TM2D1 TM2D3 TM9SF2 TMBIM4 TMED10 TMED2 TMEM101 TMEM134 TMEM179B TMEM205 TMEM219 TMEM258 TMEM50A TMEM59 TMEM9B TMSB4X TNFRSF11B TNFRSF1A TNFRSF21 TNRC6B TPI1 TPM1 TPP1 TPT1 TRADD TRAM1 TRIB2 TSC22D1 TSC22D3 TSPAN9 TSPO TTC3 TUBA1A TXNIP UBB UBC UBE2D1 UBE2L6 UBXN1 UGCG UQCR11 UQCRC1 VAMP2 VAPA VGLL4 VPS28 WDR83OS WIPI1 WSB1 XBP1 YIF1A YIPF3 YPEL3 YPEL5 ZBTB20 ZCCHC24 ZFAND5 ZFP36 ZFP36L1 ZNF428
